Paper: PMC12170061
Source: Rummagene, which extracts columns of genes from supplementary tables. Genes are given as human symbols even where the study used another organism, and not in the table's order.

Column: tcr-14-05-2981.nxml-Table_2-Gene
Genes (29): ANLN, AURKA, BIRC5, CDC20, CDC25A, CDCA2, CDCA3, CENPN, CHAF1B, CORO1C, DEPDC1, ECT2, GTSE1, IQGAP3, JPT1, KIF23, KIF4A, KPNA2, LMNB2, MYBL2, NCAPG, NEK2, POLQ, SGO1, TOP2A, TRIP13, TROAP, UHRF1, XRCC2

Column: tcr-14-05-2981.nxml-Table_3-Gene
Genes (7): CHAF1B, CORO1C, KIF4A, LMNB2, NEK2, UHRF1, XRCC2
